Source: Rummagene, which extracts columns of genes from supplementary tables. Genes are given as human symbols even where the study used another organism, and not in the table's order.

Genes (43): ANLN, AQP1, ASIC1, ASIC5, CACNA1C, CACNA1D, CACNA1E, CDCP1, CLCN7, CLCNKB, CLIC1, CREG2, HCN2, KCNJ1, KCNK3, KCNK9, KCNN4, KCNQ3, MCOLN1, P2RX7, PIRT, PKD1L1, PKD1L3, PKD2, PKD2L1, RHOF, SCN4A, TCAF1, TCAF2, TRPA1, TRPC1, TRPC3, TRPC4, TRPC6, TRPM3, TRPM6, TRPM7, TRPM8, TRPS1, TRPV1, TRPV6, TYRP1, ZACN
Column: Supplementary_Data2.xlsx-Sheet1-Table_SI_Differentially_Expressed_Genes_Associated_with_TRP_Channels

Paper: PMC12332372
